Paper: PMC10358772
Gene lists read by software from the paper's tables and supplementary files (Rummagene). Names were converted to human gene symbols, whatever the organism studied; row order is not kept.

Column: Table_1.doc-0-Supplementary_Table_1_Clinical_radiological_histological_and_molecular_parameters_analyzed_in_this_study_3
Caption: information, radiological characteristics, and histological data were extracted from the electronic medical record ( **Supplementary Table 1**)  Click here for additional data file
Genes (20): ACVR1 ATRX BCOR BRAF CDK4 CDK6 CDKN2A CDKN2B CIC EGFR FBXW7 FGFR1 FGFR2 FGFR3 FGFR4 FUBP1 H3-3A H3C2 H3C3 IDH1

Column: Table_1.doc-0-Supplementary_Table_1_Clinical_radiological_histological_and_molecular_parameters_analyzed_in_this_study_4
Caption: information, radiological characteristics, and histological data were extracted from the electronic medical record ( **Supplementary Table 1**)  Click here for additional data file
Genes (20): IDH2 KIT KMT5B KRAS MAP2K1 MET MYB MYBL1 MYC MYCN NF1 NOTCH1 NRAS NTRK2 NTRK3 PDGFRA PEG3 PIK3CA PIK3CB PIK3R1

Column: Table_1.doc-0-Supplementary_Table_1_Clinical_radiological_histological_and_molecular_parameters_analyzed_in_this_study_5
Caption: information, radiological characteristics, and histological data were extracted from the electronic medical record ( **Supplementary Table 1**)  Click here for additional data file
Genes (12): PPM1D PTEN PTPN11 RB1 SMARCA4 SMARCB1 TERT TOP3A TP53 TSC1 TSC2 YAP1

Column: Table_2.doc-0-Supplementary_Table_2_Molecular_alterations_and_immunohistochemical_expressions_in_histological_and_molecular_glioblastomas_
Caption: rates of genetic alterations in PTEN, TOP3A, CDK4, MYB, KIT, KRAS, and NTRK3 ( **Supplementary Table 2**)  Click here for additional data file
Genes (52): ACVR1 ATRX BCOR BRAF CDK4 CDK6 CDKN2A CDKN2B CIC EGFR FBXW7 FGFR1 FGFR2 FGFR3 FGFR4 FUBP1 H3-3A H3C2 H3C3 IDH1 IDH2 KIT KMT5B KRAS MAP2K1 MET MYB MYBL1 MYC MYCN NF1 NOTCH1 NRAS NTRK2 NTRK3 PDGFRA PEG3 PIK3CA PIK3CB PIK3R1 PPM1D PTEN PTPN11 RB1 SMARCA4 SMARCB1 TERT TOP3A TP53 TSC1 TSC2 YAP1
